Paper: PMC10318900
Source: Rummagene, which extracts columns of genes from supplementary tables. Genes are given as human symbols even where the study used another organism, and not in the table's order.

Column: Table_2.xlsx-Pos_Cor-name_vector
Caption: Click here for additional data file
Genes (1736): AARD, ABCA1, ABCA13, ABCC4, ABHD13, ABI2, ABITRAM, ACAP2, ACBD3, ACHE, ACP3, ACSL6, ACTB, ACTR2, ACVR2A, ADAM10, ADAMTS3, ADGRB1, ADNP, ADPGK, AFAP1L2, AFTPH, AGBL3, AGGF1, AGK, AGMO, AGPAT5, AGTPBP1, AHR, AK6, AKAP11, AKAP5, AKAP6, AKAP9, AKIRIN2, AKR1E2, ALCAM, ALPL, AMMECR1, AMN1, AMOT, AMPH, ANAPC13, ANGEL2, ANGPTL1, ANK2, ANKAR, ANKIB1, ANKMY2, ANKRD18A, ANKRD26, ANKRD36, ANKRD36B, ANKRD36C, ANKRD45, ANKRD46, ANKRD49, ANKRD7, ANO4, AP3B1, AP3M2, APC, API5, APIP, APLF, APOC2, APP, APPL2, AQR, AR, ARB2A, ARCN1, ARF4, ARFGEF1, ARHGAP18, ARHGAP20, ARHGAP5, ARHGEF10, ARHGEF6, ARID4A, ARID4B, ARIH1, ARL13B, ARL17B, ARL6, ARL6IP5, ARMC1, ARMC8, ARMCX5-GPRASP2, ARMH4, ARPC2, ARPC3, ASAP1, ASB14, ASB3, ASB7, ASCC3, ASPH, ASTE1, ATAD5, ATF2, ATG12, ATG5, ATOSA, ATP13A3, ATP1A3, ATP5F1E, ATP5MF, ATP5MJ, ATP5PF, ATP5PO, ATP6AP2, ATR, ATRX, ATXN10, ATXN3, ATXN7L1, AVL9, AZIN1, B3GALT1, B3GALT9, B3GNT5, B4GALT6, BAALC, BAIAP2L1, BAZ1A, BAZ1B, BBIP1, BBS9, BBX, BCAP29, BCLAF1, BCLAF3, BDP1, BET1, BICC1, BICRAL, BIVM, BLZF1, BORA, BPNT2, BRAF, BRCA2, BRIX1, BRMS1L, BRWD3, BTBD1, BTBD7, BZW1, BZW2, C10orf88, C11orf65, C12orf76, C13orf46, C18orf21, C1GALT1, C1QTNF3, C1orf21, C2orf76, C2orf92, C5, C5orf63, C7orf25, C8orf48, C8orf76, CA11, CA12, CA13, CAB39, CABYR, CADPS, CALD1, CALU, CAMK2N1, CAMSAP2, CAPZA1, CAPZA2, CARD16, CARNMT1, CASD1, CASP2, CATSPER2, CAV2, CBLB, CBLL1, CBX3, CCAR1, CCDC102B, CCDC112, CCDC117, CCDC122, CCDC126, CCDC14, CCDC186, CCDC34, CCDC39, CCDC50, CCDC59, CCDC6, CCDC66, CCDC7, CCDC73, CCDC88A, CCDC90B, CCN2, CCNB1IP1, CCNC, CCNG1, CCNT2, CCSAP, CCSER2, CCT8, CCZ1, CCZ1B, CD164, CD302, CD46, CDC26, CDC42BPA, CDC42EP3, CDC50A, CDC73, CDHR3, CDIN1, CDK13, CDK6, CDKL5, CEBPZOS, CELF1, CENPK, CENPS, CEP15, CEP152, CEP162, CEP170, CEP20, CEP290, CEP350, CEP41, CEP44, CEP57L1, CEP63, CEP78, CEP85L, CERKL, CETN3, CFAP44, CFL2, CFTR, CGGBP1, CHAMP1, CHCHD7, CHD9, CHIC1, CHL1, CHML, CHMP2B, CHMP3, CHMP5, CHRAC1, CIAO2A, CIBAR1, CKAP2, CKMT1A, CKMT1B, CLDN12, CLDND1, CLTA, CLTRN, CNIH4, CNOT4, CNTD1, CNTFR, CNTN6, CNTNAP3, CNTRL, COA1, COBLL1, COG3, COG6, COL1A2, COMMD6, COP1, COPB1, COPS2, COPS5, COX17, COX6B2, COX6C, COX7B, COXFA4, CPB2, CPED1, CPLANE1, CPM, CPNE3, CPNE8, CRB1, CRCP, CREB1, CREB5, CRIPT, CRISPLD1, CRLS1, CRNKL1, CROT, CRPPA, CRYBG1, CRYZL1, CSNK1G3, CSPP1, CTDSPL2, CTHRC1, CTR9, CTTNBP2, CTXND1, CUBN, CUL1, CUL3, CUL5, CWC22, CYCS, CYRIB, DARS1, DBF4, DCAF10, DCAF13, DCAF17, DCUN1D1, DCUN1D2, DDR2, DDX17, DDX52, DENND1B, DENND4A, DESI2, DGKA, DGKH, DGKI, DGUOK, DHX29, DHX32, DHX36, DIAPH2, DIS3, DLD, DLX5, DMAC2L, DMTF1, DNAH11, DNAH14, DNAI3, DNAJC10, DNAJC13, DNAJC2, DNAJC25, DNAJC3, DOCK10, DOCK4, DPH6, DPM1, DPY19L1, DPY19L4, DRC2, DRC8, DSTN, DTWD1, DUS4L, DUSP11, DUSP18, DUSP6, DYNLRB1, DYNLT2, DYNLT3, DYRK1A, DZIP3, E2F5, EBF1, EBPL, EDA2R, EED, EEF1AKMT1, EEF1G, EFCAB10, EFCAB6, EFR3A, EID1, EIF1AX, EIF2A, EIF2AK1, EIF2S2, EIF3E, EIF3H, EIF3J, EIF3M, EIF4G2, EIF4G3, EIF5, EIF5A2, ELF1, ELFN1, ELK3, ELK4, ELMO2, ELOC, ELOVL2, ELP4, EMC2, EMSY, EN1, ENAH, ENOX1, ENOX2, ENPP1, EOGT, EPC1, ERAP2, ERCC4, ERCC5, ERCC6L2, ERGIC2, ERICH2, ERP27, ERP44, ESD, ESF1, ESRP1, ETAA1, ETFRF1, ETV1, EVI5, EXOC8, EXOSC3, EYA1, EYA4, FABP7, FAF2, FAM114A2, FAM120AOS, FAM133B, FAM185A, FAM220A, FAM227B, FAM228B, FAM3C, FAM89A, FAM91A1, FANCL, FARSB, FBXL13, FBXL17, FBXO28, FBXO3, FBXO4, FBXO45, FBXO5, FBXW2, FBXW8, FCHSD2, FER, FERRY3, FEZ2, FGF13, FHIP2A, FKBP14, FKTN, FLRT2, FLRT3, FMN2, FMO5, FNBP4, FNDC3A, FNDC3B, FNIP1, FNTA, FOLH1, FOXN2, FOXO1, FOXP1, FOXP2, FRG1, FRK, FRMD6, FSAF1, FSD1L, FZD6, GABARAPL2, GABPA, GABPB1, GALNT1, GALNT12, GAPDHS, GAPVD1, GATAD1, GATAD2B, GCC2, GCFC2, GDAP2, GGPS1, GHR, GIN1, GJA1, GJA3, GLCCI1, GLCE, GLE1, GLI3, GLS, GLT8D2, GNA13, GNAI1, GNAQ, GNG4, GNPAT, GOLGA4, GOLGA5, GOLGA7, GOLGA8A, GOLIM4, GOLM2, GORAB, GOSR1, GPALPP1, GPATCH2, GPATCH2L, GPBP1, GPC4, GPC6, GPCPD1, GPR180, GPR75, GPRASP3, GRB10, GRB14, GREB1L, GRIA4, GRID2, GRIN2B, GRIN3A, GRK3, GSK3B, GSKIP, GSPT1, GSTK1, GTF2A2, GTF2H5, GTF3A, GTF3C3, GTF3C4, GTPBP10, GYG1, H2BC15, H2BC21, H4C5, H4C8, H4C9, HAPLN1, HAPSTR1, HAS2, HAT1, HAUS2, HBS1L, HCN1, HDAC2, HDAC9, HDX, HEATR5B, HEG1, HERPUD2, HEY2, HIBADH, HIBCH, HIGD1A, HIKESHI, HIP1, HIPK3, HMGA2, HMGN1, HMGXB4, HOOK3, HOXA1, HOXA10, HOXA13, HOXA2, HOXA3, HOXA5, HS3ST5, HS6ST2, HSDL2, HSF2, HSPBAP1, HTR2B, HUS1, HYCC2, ICA1L, ICE2, IFNAR1, IFNAR2, IFRD1, IFT20, IFT52, IFT56, IFT88, IFTAP, IGDCC4, IGF2BP3, IGIP, IGSF6, IKBIP, IL12A, IMMP1L, IMMP2L, IMPA1, INAFM2, ING3, INIP, INO80D, INTS4, INTS6, INTS6L, INTS8, IPO5, IPO7, IQGAP1, ITCH, ITGA4, ITGAV, ITM2B, JRKL, KALRN, KANSL1L, KAT14, KAT6A, KAT7, KATNAL2, KATNBL1, KBTBD2, KBTBD3, KCNAB1, KCNH8, KCNMB3, KCTD6, KDELR2, KDELR3, KGD4, KHDRBS1, KIAA0753, KIAA1217, KICS2, KIFAP3, KIN, KITLG, KIZ, KLF10, KLF12, KLF7, KLHDC1, KLHDC10, KLHL20, KLHL7, KMT2C, KMT2E, KPNA1, KPNA3, KPNA4, KPNA5, KRCC1, KRIT1, KRR1, KRT27, L3MBTL3, L3MBTL4, LARP7, LATS1, LBR, LCA5L, LEKR1, LGI2, LHFPL3, LHFPL6, LIFR, LIG4, LIN7C, LINS1, LMBR1, LMBRD2, LMO7, LNPEP, LNPK, LPAR4, LPGAT1, LPP, LPXN, LRCH1, LRGUK, LRIF1, LRP12, LRRC37A2, LRRC39, LRRC58, LRRC8C, LRRCC1, LRRTM4, LSM3, LSM5, LSM8, LSMEM1, LTN1, LTV1, LUC7L2, LUM, LY96, LYN, LYPLA1, LYPLAL1, LYRM1, LZIC, MACROD2, MAGI1, MAGI2, MAMDC2, MAML2, MAP2K4, MAP3K1, MAP3K2, MAP3K7, MAP7D3, MAPDA, MAPK1, MAPK9, MAPRE1, MARCHF7, MATCAP2, MATR3, MBD5, MBIP, MBNL1, MBNL2, MBOAT2, MCM8, MCPH1, MCTS1, MDFIC, MDM2, MDM4, MECOM, MED13, MED14, MED30, MED4, MED7, MEF2A, MEIS2, METAP2, METTL18, METTL5, METTL9, MFF, MFSD1, MGAM, MGAM2, MGP, MIA2, MIA3, MICOS10, MICU2, MICU3, MINDY2, MISFA, MITD1, MIX23, MKKS, MKLN1, MLC1, MLF1, MMADHC, MOB1A, MOB4, MOCS2, MORC3, MPHOSPH10, MPLKIP, MPPED2, MRPL13, MRPL33, MRPL47, MRPL50, MRPS31, MRPS33, MRPS6, MRRF, MRTFB, MS4A7, MSL2, MT-ATP6, MT-CO1, MT-CO2, MT-CO3, MT-CYB, MT-ND3, MT-ND4, MT-ND5, MT-ND6, MTCP1, MTDH, MTERF1, MTERF3, MTFR1, MTIF3, MTMR8, MTPN, MTRF1, MUC7, MYBL1, MYCBP2, MYNN, MYO1B, MYO9A, MYOT, MZT1, N4BP2L2, NAA16, NAA20, NAA35, NAALAD2, NAALADL2, NAB1, NADK2, NAIP, NANP, NAP1L1, NAPB, NAV1, NAV3, NBDY, NBEA, NBN, NBPF10, NBPF19, NBPF20, NCBP1, NCEH1, NCK1, NCKAP1, NCOA2, NCOA6, NDFIP2, NDUFA5, NDUFAF5, NDUFAF6, NDUFB3, NDUFB4, NDUFB5, NDUFB6, NECTIN3, NEDD4, NEK1, NEK10, NEK5, NEK7, NFAT5, NFE2L2, NFX1, NGLY1, NIFK, NIPAL2, NIPBL, NIPSNAP2, NIPSNAP3B, NKAPD1, NKTR, NKX2-2, NMD3, NOL8, NOL9, NOM1, NOX5, NOXRED1, NPIPB3, NPTN, NR0B1, NR5A2, NR6A1, NRCAM, NRIP3, NRXN3, NSA2, NSF, NSMAF, NSUN3, NT5E, NTAQ1, NUCB2, NUCKS1, NUDCD1, NUDT11, NUFIP1, NUFIP2, NUP133, NUP205, NUP42, NUP54, OBI1, ODR4, ONECUT2, OPN1SW, OR51B5, ORC3, ORC5, ORMDL1, OSBPL3, OSBPL6, OSER1, OSGIN2, OSMR, OST4, OTUD6B, OTULINL, OXR1, P2RX5, P2RX7, PABIR2, PABPC1, PAFAH1B1, PAGE5, PAK3, PALLD, PAN3, PAPOLA, PAPOLG, PAPSS2, PARP11, PARP4, PARP8, PAX9, PAXBP1, PBX3, PCDHA10, PCDHA4, PCDHB16, PCDHB3, PCDHB6, PCDHGA2, PCDHGB1, PCDHGB7, PCID2, PCLO, PCMTD1, PCMTD2, PCNP, PCOLCE, PDCD10, PDCD6IP, PDE3B, PDE8B, PDS5B, PEG10, PELI1, PERP, PEX13, PEX2, PFDN4, PGAP1, PGBD4, PGGT1B, PGRMC1, PHF14, PHF20L1, PHIP, PHTF2, PI15, PIAS1, PIBF1, PIGA, PIGC, PIK3CA, PIP4P2, PITPNB, PKD2L2, PKNOX1, PLA1A, PLAC1, PLCB4, PLCL1, PLCL2, PLEKHA3, PLEKHA8, PLEKHG1, PLEKHG2, PLEKHH2, PLK2, PLOD2, PLS3, PMP2, PMS1, PNISR, PNPLA8, PNRC2, POC1B, POGZ, POLR1F, POLR2J2, POLR2K, POLR2M, POLR3C, POLR3F, POM121C, POMP, POMZP3, PON2, POT1, POU2F1, POU3F3, POU4F1, PPARG, PPEF1, PPIA, PPIL4, PPM1E, PPM1N, PPP1CB, PPP1R12A, PPP1R12B, PPP1R2, PPP1R21, PPP2R3A, PPP2R3C, PPP2R5A, PPP2R5C, PPP2R5E, PPP4R2, PPP4R3A, PPP4R3B, PPP6C, PPP6R3, PRDM2, PRDX4, PRDX6, PRELID2, PREX2, PRICKLE2, PRKAA1, PRKAB2, PRKCI, PRKDC, PROS1, PROSER1, PRPF40A, PRR14L, PRRC1, PRRC2C, PRRG1, PSD3, PSMA1, PSMA2, PSMA3, PSMA4, PSMD12, PSMD14, PSME4, PTBP2, PTBP3, PTGES3, PTK2, PTP4A2, PTPN12, PTPN14, PTPN2, PTPN4, PTPRG, PUM1, PUM2, PURB, PUS7, PUS7L, PYROXD1, QSER1, R3HDM1, RAB14, RAB22A, RAB2A, RAB3GAP2, RAB4A, RAB6A, RAB9B, RABGAP1, RABGAP1L, RABL3, RAC1, RAC2, RAD21, RAD50, RALA, RALGAPB, RAP1GDS1, RAP2C, RAPGEF4, RAPGEF6, RARB, RARS2, RASAL2, RB1CC1, RBAK, RBBP6, RBFOX2, RBIS, RBM18, RBM22, RBM26, RBM27, RBM39, RBM43, RBM45, RBM48, RBMS1, RBMS3, RC3H1, RC3H2, RCAN3, RDH10, RDX, RECK, RERE, REST, REV3L, RFESD, RFX3, RFX7, RGS17, RGS4, RHEB, RHOBTB3, RHOQ, RHOU, RICTOR, RIDA, RIF1, RIMS2, RIN2, RINT1, RIPK2, RLIM, RMDN1, RMP64, RNASE1, RNASEH2B, RND3, RNF111, RNF170, RNF175, RNF19A, RNF2, RNF20, RNF217, RNF32, RNF38, RNF6, RNFT1, RNGTT, RNPC3, RO60, ROPN1, RORB, RPA3, RPAP3, RPF1, RPGR, RPL12, RPL21, RPL23A, RPL24, RPL26, RPL30, RPL32, RPL34, RPL35A, RPL36A, RPL37, RPL38, RPL39, RPL7, RPN2, RPRD1A, RPRD1B, RPS13, RPS15A, RPS20, RPS24, RPS27, RPS27L, RPS29, RPS6KA3, RPS6KC1, RPS7, RRAS2, RRM2B, RRP15, RSBN1L, RSF1, RSKR, RSL24D1, RSPH3, RSPRY1, RSRC1, RSRP1, RTRAF, RUMY3, RUNDC3A, RUNX2, RWDD2B, RYBP, RYK, RYR3, S100A10, S100A11, SACM1L, SACS, SALL1, SAMTOR, SASH1, SATB1, SATB2, SBDS, SBF2, SBNO1, SBSPON, SCAF11, SCAF4, SCAF8, SCAMP1, SCFD1, SCG3, SCHIP1, SCN4B, SCRG1, SCYL3, SDE2, SDHAF3, SDHD, SEC11A, SEC22A, SEC23IP, SEC24D, SEC61G, SEC62, SEC63, SECISBP2, SECISBP2L, SEL1L, SELENOT, SEM1, SEMA3E, SENP6, SENP7, SERINC3, SERTAD2, SESN1, SESN3, SETBP1, SETX, SF3B6, SFRP1, SGCE, SGO1, SGO2, SH3BGRL, SH3BGRL3, SH3BP4, SH3YL1, SHOX2, SHQ1, SIRT4, SIX4, SKAP2, SKP1, SKP2, SLC10A7, SLC13A3, SLC1A1, SLC1A3, SLC20A2, SLC25A17, SLC25A26, SLC25A32, SLC25A36, SLC25A40, SLC25A51, SLC26A2, SLC26A4, SLC30A10, SLC37A3, SLC39A10, SLC44A1, SLC5A4, SLC60A2, SLITRK4, SLX4IP, SMAD5, SMAD9, SMARCA1, SMARCE1, SMC4, SMG1, SMIM19, SMIM26, SMIM30, SMU1, SNRNP27, SNRPE, SNRPG, SNX10, SNX13, SNX14, SNX16, SNX4, SNX6, SON, SORL1, SOS1, SOX5, SOX6, SP3, SP4, SPARCL1, SPATA7, SPDYA, SPDYE1, SPDYE2, SPDYE2B, SPDYE3, SPDYE5, SPDYE6, SPESP1, SPG11, SPG21, SPIN4, SPMIP4, SPPL2A, SPRED1, SPRY2, SPRY3, SPRY4, SREK1, SREK1IP1, SRGAP1, SRI, SRP9, SRPK2, SRRM1, SRSF10, SRSF12, SRSF6, SSB, SSBP1, SSR3, STAM2, STARD3NL, STEAP1B, STK17A, STK3, STK4, STMP1, STOM, STRBP, STRIP2, STRN, STRN3, STX12, STXBP5L, STXBP6, STYX, STYXL1, SUB1, SUCLA2, SUCO, SUGCT, SUGT1, SULT1C2, SUMO1, SUPT20H, SUZ12, SWAP70, SYCP3, SYK, SYPL1, SYT17, TAB2, TAF12, TAF1A, TAF2, TAOK1, TAOK3, TARBP1, TAS2R14, TATDN1, TAX1BP1, TBC1D23, TBC1D31, TBC1D5, TBC1D8B, TBCA, TBL1XR1, TBPL1, TBX18, TCAF1, TCEANC, TCERG1, TCF12, TCF7L2, TERF1, TES, TEX10, TEX15, TFG, TGDS, TGFBR1, TGOLN2, TGS1, THAP1, THAP12, THAP5, THEM4, THOC1, THOC2, THOC7, THRB, THUMPD1, THUMPD2, TIMM9, TIPARP, TLK1, TM4SF18, TM9SF2, TMCC1, TMCO1, TMED5, TMED6, TMEM106B, TMEM131, TMEM167A, TMEM168, TMEM200C, TMEM209, TMEM225B, TMEM230, TMEM237, TMEM243, TMEM245, TMEM248, TMEM258, TMEM26, TMEM260, TMEM267, TMEM38B, TMEM60, TMEM67, TMEM68, TMEM87A, TMEM87B, TMEM9B, TMF1, TMSB15A, TMT1B, TMX1, TNFAIP8, TNFSF4, TOGARAM1, TOMM5, TOMM70, TOP2B, TOPBP1, TOPORS, TOR1AIP2, TOX3, TPK1, TPM3, TPP2, TPRKB, TPST1, TPT1, TRA2A, TRAF3IP2, TRAF6, TRAM1, TRAPPC13, TRAPPC2, TRIB1, TRIM13, TRIM24, TRIM44, TRIM51G, TRIM66, TRIM67, TRIP11, TRIP12, TRIQK, TRMT10A, TRMT10B, TRMT10C, TRMT11, TRMT6, TRPC1, TRPM7, TRPM8, TRPS1, TSC22D1, TSC22D2, TSG101, TSHZ2, TSLIG1, TSLIG3B, TSPAN6, TSPAN7, TSSK3, TTC14, TTC21B, TTC28, TTF1, TTLL6, TTN, TUBD1, TUG1, TVP23B, TXN, TXNDC9, TYW1, TYW1B, TYW5, TZMP1, U2SURP, UBA2, UBA3, UBA5, UBA52, UBE2D4, UBE2E2, UBE2L3, UBE2R2, UBE2V2, UBE2W, UBE3A, UBLCP1, UBN2, UBR1, UBR3, UBR5, UBXN2B, UBXN4, UCHL3, UEVLD, UFM1, UGGT2, UGP2, UHMK1, UMAD1, UNC13C, UNC79, UNC80, UPF2, UQCR10, UQCRB, URI1, USF3, USP12, USP14, USP16, USP25, USP3, USP42, USP45, USP47, USP8, USP9X, USPL1, UTP14C, UTP23, VAMP4, VAMP7, VBP1, VCAN, VCPIP1, VCPKMT, VIM, VIRMA, VKORC1L1, VMA21, VMP1, VOPP1, VPS13A, VPS13B, VPS36, VPS41, VPS50, VPS54, VRK2, VTA1, VXN, WASHC5, WASL, WBP4, WDFY2, WDR26, WDR36, WDR75, WDR88, WFDC1, WT1, WWP1, WWTR1, XPA, XPNPEP3, XPO1, XPO4, XPR1, XRCC4, XRN2, YAE1, YAF2, YES1, YOD1, YTHDC2, YTHDF3, YWHAE, YWHAG, YWHAH, YWHAZ, ZBED5, ZBED8L, ZBTB10, ZBTB11, ZBTB2, ZBTB20, ZBTB26, ZBTB35, ZBTB41, ZBTB5, ZBTB6, ZC3H11A, ZC3H11B, ZC3H13, ZC3H14, ZC3H6, ZC3H7A, ZCCHC10, ZCCHC7, ZDHHC13, ZDHHC20, ZFAND1, ZFC3H1, ZFP1, ZFP36L1, ZFP37, ZFP91, ZFPM2, ZFR, ZFX, ZIC2, ZKSCAN5, ZMAT3, ZMYM2, ZMYM5, ZNF106, ZNF107, ZNF117, ZNF12, ZNF138, ZNF14, ZNF143, ZNF146, ZNF148, ZNF175, ZNF180, ZNF181, ZNF189, ZNF195, ZNF207, ZNF215, ZNF223, ZNF224, ZNF260, ZNF273, ZNF277, ZNF28, ZNF280C, ZNF280D, ZNF281, ZNF286A, ZNF292, ZNF302, ZNF317, ZNF333, ZNF337, ZNF354A, ZNF430, ZNF431, ZNF441, ZNF449, ZNF451, ZNF462, ZNF484, ZNF493, ZNF507, ZNF510, ZNF558, ZNF559, ZNF567, ZNF596, ZNF608, ZNF611, ZNF615, ZNF618, ZNF638, ZNF639, ZNF654, ZNF655, ZNF669, ZNF670, ZNF675, ZNF678, ZNF680, ZNF700, ZNF708, ZNF761, ZNF765, ZNF780B, ZNF782, ZNF789, ZNF791, ZNF800, ZNF845, ZNF879, ZNF92, ZNG1F, ZSCAN29, ZSCAN32, ZUP1

Column: Table_2.xlsx-Neg_Cor-name_vector
Caption: Click here for additional data file
Genes (860): AAAS, AAMP, ABCA7, ABCB6, ABCB8, ABCD1, ABCD4, ABCF3, ABHD14A-ACY1, ACAA1, ACAD10, ACAD9, ACADS, ACO2, ACOT2, ACP2, ACSF2, ACSF3, ACSL1, ACTR1B, ACY1, ADCK2, ADCK5, ADGRA2, AFG3L2, AGPAT1, AGPAT2, AGTRAP, AIFM1, AIRIM, AK2, AKR7A2, AKT2, ALDH16A1, ALDH18A1, ALDH4A1, ALG1, ALG12, ALKBH7, AMBRA1, AMDHD2, ANKRD16, ANKRD39, ANKRD52, AP1B1, AP2A1, AP2M1, AP5B1, AP5S1, APBB1, APEH, APH1A, APOE, APRT, ARAP1, ARF5, ARFGAP2, ARFIP2, ARHGEF11, ARMC6, ARPC1B, ARSG, ASB13, ASPNAT, ATAD3A, ATAD3B, ATF6B, ATG101, ATG4B, ATG4D, ATP13A2, ATP1A1, ATP5F1D, ATP5MC2, ATP6AP1, ATP6V0E2, ATP9B, ATPAF1, ATRIP, ATXN2L, AUP1, AURKAIP1, AVPI1, AXIN1, B4GALT3, BABAM1, BAHCC1, BAX, BCKDK, BCL7A, BIN3, BLOC1S4, BOP1, BORCS6, BORCS8, BPHL, BRF1, BRF2, BRI3BP, BRME1, C12orf43, C19orf25, C19orf47, C1orf122, C1orf216, C6orf47, C8orf82, CABIN1, CALR, CAMKK2, CAPN10, CAPN15, CARD14, CARM1, CASKIN2, CBX6, CC2D1B, CCDC154, CCDC163, CCDC22, CCDC51, CCDC71, CCNQ, CCS, CCT7, CD99L2, CDC25A, CDC34, CDK5, CERS1, CERS4, CHCHD1, CHCHD5, CHCHD6, CHMP6, CIAO3, CINP, CISD3, CKMT2, CLCN7, CLN3, CLN6, CLPP, CLPTM1, CLUH, CMTR1, CNDP2, CNNM3, CNOT6L, CNP, CNPPD1, COASY, COMMD4, COMMD5, COMTD1, CORO1B, COX14, CPSF1, CPT2, CPTP, CRACD, CRADD, CRTC1, CSAD, CSK, CSNK1G2, CTBP1, CTDNEP1, CTDP1, CTNS, CTU1, CTU2, CYB5R5, CYC1, DCAF11, DCTN2, DDB1, DDX19A, DDX28, DDX49, DDX54, DEAF1, DECR2, DEF8, DGAT1, DGCR2, DGCR6L, DGKQ, DHCR7, DHRS13, DHX30, DHX37, DIS3L2, DLST, DMAC1, DNAJB12, DNAJC11, DNAJC14, DNAJC9, DNM2, DNMT3A, DPH2, DPP9, DRC4, DRG2, DUS1L, DUS2, DUSP22, DVL1, DVL2, DVL3, DYNLL2, EBP, ECE2, ECH1, ECHS1, EEFSEC, EEIG1, EFR3B, EGFL8, EIF4G1, EIF5A, EIPR1, ELAC2, ELOVL1, ELP6, EMC10, EMC6, EMC9, EML2, ENDOG, EOLA2, EPS8L1, ERBB3, ERI3, ERP29, ESRRA, ESYT1, EXOC7, EXOSC4, EXOSC7, FAAP100, FADD, FAHD2A, FAHD2B, FAM131A, FAM174C, FAM193A, FAM3A, FAM53B, FARS2, FARSA, FBRSL1, FBXL15, FBXL19, FBXO2, FBXO44, FBXW5, FCMR, FCSK, FDX2, FECH, FEN1, FGGY, FKBPL, FMC1, FN3K, FOXD3, FOXK2, FOXO4, FOXRED1, FPGS, FRAT1, FRAT2, FUOM, FXR2, FZD9, GAK, GALK1, GATAD2A, GATB, GCDH, GEMIN7, GET3, GGA1, GGA3, GIPC1, GLMP, GMPPB, GNB1L, GNPTG, GPATCH3, GPR137, GPR153, GPRIN1, GPS2, GPSM3, GPX1, GRAMD4, GRB2, GRK2, GRK6, GRPEL1, GRWD1, GSR, GSTM4, GSTZ1, GTPBP3, GTPBP6, GUCD1, GYPC, H2AZ1, HACL2, HAGH, HAGHL, HARBI1, HARS2, HAUS4, HDDC3, HDHD5, HECTD3, HEXIM2, HGH1, HIP1R, HKDC1, HMGXB3, HMOX2, HNRNPA0, HNRNPAB, HNRNPF, HOOK2, HRK, HS1BP3, HSD17B1, HSD17B10, HSF1, HSF4, HTT, HYAL2, IDH3G, IFRD2, IGHMBP2, ILKAP, IMP3, IMPA2, INCENP, INKA1, INPP5K, INPPL1, INTS11, INTS5, IPO13, ISOC2, ITPK1, IVD, JADE2, KAT5, KATNB1, KBTBD4, KCNAB2, KDM4A, KEAP1, KHSRP, KIAA0930, KIF1C, KLF16, KLHL22, LAGE3, LAMTOR1, LARP1, LARS2, LDB1, LENG9, LETM1, LIG1, LMF2, LMTK1, LONP1, LRMDA, LRPAP1, LRRC41, LRRC47, LRWD1, LSM1, LSM10, LSM2, LSM4, LURAP1, LYL1, LYPLA2, LZTR1, LZTS1, MAD1L1, MAEA, MAP2K2, MAP3K11, MAP3K12, MAP3K3, MAP3K6, MAPT, MARCHF2, MARVELD1, MAZ, MBD1, MBD3, MBLAC1, MC1R, MCAT, MCOLN1, MCRS1, MECR, MED24, MED25, MESD, MFN2, MFSD12, MGAT5B, MGMT, MIB2, MID1IP1, MIF, MIIP, MINK1, MKS1, MLST8, MLX, MMAB, MMACHC, MMP17, MMS19, MNT, MOCS1, MOGS, MON1A, MPDU1, MPPE1, MPST, MPV17L2, MRM3, MRPL12, MRPL14, MRPL16, MRPL2, MRPL34, MRPL37, MRPL38, MRPL4, MRPL41, MRPL43, MRPL54, MRPS11, MRPS12, MRPS16, MRPS18A, MRPS2, MRPS25, MRPS34, MRPS7, MTFP1, MTG1, MTMR14, MUL1, MUTYH, MVK, MYG1, NAA10, NAB2, NACC1, NADK, NAGPA, NCDN, NCKAP5L, NCLN, NDUFA11, NDUFB8, NDUFS7, NEIL2, NELFA, NEURL4, NFYC, NGRN, NHEJ1, NLE1, NLRX1, NME4, NOC2L, NOC4L, NOP14, NOP9, NPEPL1, NPLOC4, NPM3, NPRL3, NR1H2, NR2F6, NRTN, NSDHL, NSUN4, NUBP2, NUDT16, NUDT22, OGFOD2, ORAI1, OSGEP, PAK4, PANK4, PARS2, PBX2, PCBD1, PCBP1, PCYT2, PDE10A, PDK2, PDXP, PEBP1, PELI3, PEX10, PEX14, PFAS, PFKL, PFKM, PGAM5, PGAP6, PGM1, PGP, PHB2, PHETA1, PHF23, PIAS4, PICK1, PLEKHG3, PLEKHJ1, PLSCR3, PLXNA1, PMF1, PNKD, PNKP, PNMA8A, POLD1, POLDIP2, POLR2D, POLR2E, POLR3A, POLR3H, POMGNT1, POP7, PPCDC, PPIE, PPP1R37, PPP2R3B, PPP4C, PPP5C, PPP6R1, PPT2, PRADC1, PRDM7, PREB, PRELID1, PRICKLE3, PRKAG1, PRKCB, PRMT2, PRMT5, PRMT7, PRR12, PRR5, PRRT1, PSEN2, PSMB5, PSMD9, PTDSS2, PTGES2, PTPMT1, PUF60, PUS1, QDPR, QPCTL, RAB11FIP4, RAB1B, RABEP2, RABGGTA, RABL6, RAD23A, RAI1, RANBP3, RAVER1, RAVER2, RBM23, RBM38, RDH13, RECQL5, REEP4, RENBP, RETSAT, REX1BD, REXO1, RFLNB, RFXANK, RHOF, RILPL1, RING1, RIOX1, RITA1, RNF123, RNF126, RNF166, RNF167, RNF187, RNF31, RNF40, RNH1, RNPEPL1, RPP25, RPS19BP1, RPS6KL1, RPTOR, RPUSD1, RPUSD2, RPUSD4, RRP1, RRP9, RTKN, RTL6, RUSF1, SBF1, SCAP, SCARB1, SCCPDH, SCO2, SCRIB, SDC3, SDF2L1, SDF4, SDR39U1, SEC13, SELENOH, SELENOO, SEMA4C, SEMA6A, SENP3, SFXN2, SGSM2, SGSM3, SGTA, SH3PXD2A, SH3TC1, SHARPIN, SHMT2, SIL1, SIN3B, SIPA1, SIRT2, SLC16A6, SLC19A1, SLC25A11, SLC25A16, SLC25A19, SLC25A6, SLC27A4, SLC27A5, SLC29A3, SLC33A2, SLC35A2, SLC35B2, SLC35F6, SLC37A4, SLC38A10, SLC39A11, SLC39A3, SLC4A2, SLC52A2, SLC61A1, SLC66A1, SLC66A2, SLC6A8, SLC75A1, SLC7A5, SLCO4A1, SMARCD2, SMG5, SMIM12, SMPD2, SMPD4, SMUG1, SNRNP35, SNX11, SNX12, SNX17, SNX8, SORT1, SPATA2L, SPHK2, SPNS1, SPR, SRSF5, SRSF9, ST3GAL4, STARD3, STARD5, STAT6, STIMATE, STK16, STRIP1, STRN4, STUB1, SUFU, SUOX, SURF6, SWSAP1, SYVN1, TAB1, TACO1, TADA2B, TAF6, TAF6L, TAMALIN, TARBP2, TBC1D14, TBC1D16, TBC1D9B, TBL3, TBX2, TCF25, TELO2, TEPSIN, TESK2, TEX264, TFPT, TGFBRAP1, THAP3, THAP4, THAP7, THEM6, THOP1, TIGD5, TIMM13, TIMM22, TIMM29, TIMM44, TLNRD1, TLR6, TM7SF2, TM9SF1, TMEM101, TMEM102, TMEM11, TMEM115, TMEM120B, TMEM129, TMEM134, TMEM141, TMEM147, TMEM150A, TMEM160, TMEM161A, TMEM175, TMEM177, TMEM184B, TMEM198, TMEM201, TMEM208, TMEM35B, TMEM53, TMEM94, TNFRSF14, TNIP2, TNPO2, TOM1, TOMM40, TONSL, TP53I13, TPCN2, TPRN, TRABD, TRAF4, TRAF7, TRAPPC12, TRAPPC2L, TRAPPC5, TRAPPC6A, TRIM2, TRIM28, TRIM3, TRIM35, TRIM41, TRIM65, TRMT2A, TRPV2, TRUB2, TSC22D4, TSNARE1, TSPAN15, TSPAN4, TSPO, TSR2, TST, TTI2, TTLL12, TTYH2, TUSC2, TWF2, TXNL4A, TYK2, TYSND1, U2AF2, UBAC1, UBE2M, UCKL1, ULK3, UNC45A, UNG, UNK, UQCRC1, UROD, USF2, USP5, VAT1, VMA22, VPS25, VPS33A, VPS35L, VPS53, WBP2, WDR13, WDR24, WDR81, WIPI1, WIZ, WRNIP1, YARS2, YBX1, YRDC, ZBTB3, ZBTB42, ZBTB45, ZBTB49, ZC3H18, ZC3H3, ZDHHC8, ZFAND3, ZFTRAF1, ZFYVE19, ZMYND19, ZNF142, ZNF219, ZNF276, ZNF282, ZNF316, ZNF319, ZNF324B, ZNF503, ZNF628, ZNF710, ZNF749, ZNF768, ZNF771, ZNF787, ZNHIT2, ZNRD2, ZSWIM8
